Paper: PMC6096426
Gene lists read by software from the paper's tables and supplementary files (Rummagene). Names were converted to human gene symbols, whatever the organism studied; row order is not kept.

Column: main.nxml--Target_gene
Caption: altered expression of let-7 family members have been shown to influence several other malignancies (**Table 1**)  miRNA let-7 family target genes in various cancersSLC5A5OCT4KRASSTAT3MYCNITGB3HMGA2IL-6Aurora-BCMYCMYC
Genes (9): HMGA2 IL6 ITGB3 KRAS MYC MYCN POU5F1 SLC5A5 STAT3
